Paper: PMC6368766
Source: Rummagene, which extracts columns of genes from supplementary tables. Genes are given as human symbols even where the study used another organism, and not in the table's order.

Column: 12859_2019_Article_2634.nxml--Prostate
Caption: [15] as a sample of the systems that miss to predict these genes. Table **12**  To the left, the Top 30 genes predicted by our system and their relevance to breast-cancerTNFEGFRCRCPTENIL-6ARBRCA1EGFGAPDHHRAMLCD4STAT3ADMMP-9MSRDMYCS6TP53ATMIL-8AP1MMP-2GCFBSESRACXCR4BRCA2
Genes (13): CHEK2 MXI1 CD82 CSAD ZFHX3 PTEN MAD1L1 KLF6 MSR1 CDH1 AR BRCA2 HIP1

Column: 12859_2019_Article_2634.nxml--Breast
Genes (23): BRIP1 PALB2 CHEK2 RB1CC1 HMMR ESR1 NQO2 KRAS RAD54L TSG101 ATM BRCA2 AKT1 RAD51 PPM1D BARD1 PHB1 SLC67A1 CASP8 PIK3CA XRCC3 TP53 CDH1

Column: 12859_2019_Article_2634.nxml--Lung
Genes (16): MAP3K8 KRAS IRF1 RASSF1 CASP8 DLEC1 FASLG ERCC6 PRKN SLC67A1 EGFR ERBB2 PIK3CA BRAF PPP2R1B CYP2A6

Column: 12859_2019_Article_2634.nxml--Propsed_system
Genes (30): PALB2 KRAS RAD54L ERBB2 BRIP1 CASP8 BRCA2 CHEK2 NQO2 RB1CC1 ESR1 RAD51 TP53 BRCA1 ATM PPM1D CDKN2A RB1 RAD50 BARD1 CDH1 PIK3CA HMMR STK11 AKT1 BACH1 RAD51C TSG101 XRCC3 MRE11

Column: 12859_2019_Article_2634.nxml--Quan_Ren15
Genes (22): TNF GC STS BRCA1 STAT3 BRCA2 IL6 EGFR ATM GAPDH MTR AR HR JUN CXCR4 CD4 PTEN MYC TP53 MMP9 MMP2 EGF

Column: 12859_2019_2634_MOESM1_ESM.xlsx-Prostate-MalaCards
Caption: using two benchmarks: MalaCards and NCI’s GDC. For this test, we enumerated the top **1**  Document containing the list of genes for each cancer type according to MalaCards and NCI’s GDC. (XLSX 35 kb)
Genes (247): MAPK8 FASN AKR1C4 MCAM VEGFA CYP1B1 INS CD44 CDH1 HSD17B1 BRCA2 CASP8 TGFA IGFBP3 CCN1 ST14 PDGFD EGFR CSAD RNASEL MYC TRPM8 PLAUR BMP4 KLK15 SHBG PROS1 EGF MSR1 PDZD2 TNFRSF11B TSG101 E2F3 MCL1 IBSP BAX TRPV6 TSPY1 LGALS3 AGK BCL2L1 SERPINA3 EIF3H E2F1 ERBB3 SLC43A1 CYP19A1 IGF1 ETS2 CCNB1 ESR2 EGR1 VDR ETV1 KLK2 OR51E2 WDR77 TMEFF2 AKR1C3 IGF1R GRB2 ALOX15B CRISP3 BMP6 MSMP MAPK1 HIF1A CDH3 HNF1B CTNNB1 MDM2 NCOA4 CYP17A1 MMP9 ACP3 GNRH1 KLK10 GSK3B GSTP1 MMP7 MAP2K1 TERT PIK3R1 ALOX12 PTEN KRT5 XIAP EP300 KLF6 SPP1 ALKBH3 MSMB TNFRSF10B CDK4 AMACR STEAP2 IGF2 TRIM68 PAWR ILK CTSD AKT1 PIK3CG CAV1 HPN CREB3L4 TGFB1 FAS BGLAP FGFR2 EHBP1 MAK AR ANXA5 EZH2 PIM1 RELA LYVE1 CIP2A CYCS MAPK3 SRD5A2 CD164 PAGE4 CREBBP FGF2 CREB1 PAK6 CASP9 NFKB1 SLC45A3 STAT3 CDK2 TNFRSF10D TRPS1 SRD5A1 PSCA AKT3 CDC25C SYT7 FOLH1 EEF1A1 CHGA HOXB13 IKBKB BAD KDR JUN CDKN1A NKX3-1 RAF1 CHUK BMX ERBB2 ITGA6 PTGS2 SPDEF EPHB2 HIP1 FLT4 ANO7 BIRC5 PIK3CA SLC39A1 PDGFRB MMP2 ENO2 TP53 TCF7L2 NFKBIA AKT2 MAD1L1 ELAC2 SERPINB5 NBN CDK1 FGFR1 CCND1 CASP3 GRP GRPR LOX DMTN CDH2 HSP90AA1 CDKN1B VEGFC RARB CTNND1 TMPRSS2 HRAS MTOR LEF1 TNFSF11 IGFBP2 POLK RASSF1 CD82 BRCA1 PXN KLK3 GLIPR1 SRC HYAL1 TOP1 GSTM1 CASP7 PRAC1 GNRHR CHEK2 HSP90B1 FGF7 IL6R KRT18 CFLAR TUSC3 ZFHX3 MKI67 KRAS FGF8 CDKN3 MET FGFR4 RNF14 BCL2 ERG PLAU PTHLH CLU RB1 SKP2 PTK2 PSAT1 REPS2 TNFSF10 KLK4 ESR1 TNFRSF10A FOXO1 DAB2IP MXI1 MMP14 PRUNE2 GDF15 KRT8 PARP1 TGFB1I1

Column: 12859_2019_2634_MOESM1_ESM.xlsx-Prostate-NCI_s_GDC
Genes (455): KMT2D IL6ST TP53 CRLF2 RBM15 MRTFA TFPT TRIM27 TSHR XPC DCTN1 FIP1L1 SMAD2 ZNF521 IDH1 BRCA2 MSH6 TLX1 NT5C2 ERG PRCC MYH11 NIN SEPTIN5 CIITA AKT2 BCL2 PRRX1 ATRX LHFPL6 STK11 PTPN11 ZCCHC8 ABI1 LZTR1 MYB MAP3K13 BLM NTRK1 RABEP1 KTN1 MTOR PRDM16 TCF3 HOXA9 PAFAH1B2 CD79B JAK1 ZNF331 ARNT TMPRSS2 TOP1 EXT1 SLC34A2 CEP43 NFKB2 PLCG1 PIK3R1 FOXP1 TCEA1 RBM10 FSTL3 ETV1 PRF1 EP300 LCK SPEN PSIP1 CREB1 PRKACA CASP8 ERCC2 PPP6C CCNB1IP1 MYD88 TET1 LMNA HNF1A AXIN1 AMER1 TPR MITF ASPSCR1 RNF43 LSM14A NBN XPA NRG1 EWSR1 CARS1 ROS1 BCL6 CACNA1D FLT4 SS18L1 ZFHX3 NSD1 PMS1 NUTM1 FOXO3 BCL3 PTEN PPFIBP1 COL1A1 TFG SYK SMARCA4 WIF1 CD79A TBL1XR1 PMS2 SDC4 MEN1 REL FCRL4 KDM6A EBF1 JAK2 PRKAR1A SRGAP3 TAL2 SPOP MAX RALGDS ALK FUBP1 MECOM BRCA1 BIRC3 DDX6 FCGR2B SND1 SFPQ MTCP1 PDGFRA ETV6 ITK MNX1 SMARCE1 DICER1 NOTCH1 ETV5 TCF12 DEK AFDN MSN ERCC5 SMAD4 NCOR2 SRSF3 LASP1 BCR CNOT3 WAS GPHN ERCC4 MLLT3 SHTN1 MLLT1 LYL1 CBFA2T3 NF1 APC THRAP3 FH PLAG1 NKX2-1 TBX3 NUP98 PCSK7 CANT1 STIL GRIN2A HOXC11 AXIN2 SDHB MYO5A CTNNB1 TFE3 ERCC3 PAX8 CHCHD7 CDKN2A ESR1 CREBBP KAT6A MAML2 CSF3R BRIP1 ASXL1 CYLD PTPRC USP8 FHIT ABL1 CNTRL XPO1 BCL9 TRIP11 RECQL4 VHL DDX10 BMPR1A MAP2K2 SETD2 MN1 SMAD3 LPP NSD2 TCF7L2 ZRSR2 ARID1B CARD11 PCM1 BRD3 PTPN13 SRSF2 NF2 PIK3CA FBXO11 EML4 CDKN1B FGFR3 PTK6 ELF4 STAT3 RHOA PHOX2B GOLGA5 CTCF DDX5 FANCF SH2B3 NACA TTL NCOA2 MYH9 CLP1 AR KIT JUN HIP1 SETBP1 WRN LIFR HLF RNF213 RANBP2 FANCG WT1 SBDS FANCD2 IL21R RPL5 TRAF7 CLTCL1 DAXX BRAF ECT2L NAB2 KDSR LRIG3 DNM2 NONO USP6 FLI1 ATP2B3 CDK12 ETNK1 PPP2R1A EPS15 ATR MYC CREB3L2 FAT1 FOXA1 ARHGAP26 SLC45A3 BCL11B TET2 BUB1B FGFR1 PTPRB SET PTPRK IKZF1 MET TPM3 FOXO1 MAP3K1 RET MYCN STAT6 ABL2 PML EXT2 RAC1 FGFR2 PICALM NUTM2A EGFR ERC1 RB1 MLLT10 RAP1GDS1 NCOA1 TERT RAF1 ATM BAP1 NCOR1 MLH1 ERBB3 HSP90AA1 CCND2 NSD3 KMT2C FANCC ATIC SMO ERBB2 ZBTB16 CNBP NFATC2 GAS7 KCNJ5 MUTYH RUNX1T1 KNL1 LCP1 NCKIPSD RANBP17 ARHGEF12 CBLC NUMA1 CDC73 ATP1A1 ALDH2 RSPO2 PDGFRB AFF3 HERPUD1 KDM5A BRD4 CIC ARID2 SEPTIN6 CLIP1 POT1 NFKBIE UBR5 HMGA2 TRRAP KLF6 LEF1 BCL11A TSC1 NTRK3 POLE KLF4 CHIC2 SEPTIN9 KDR RARA KRAS KMT2A CAMTA1 PBX1 HOOK3 AKT1 PATZ1 OMD NFIB GMPS ARID1A WDCP CBLB SPECC1 IL7R STAG2 POU2AF1 ACKR3 MED12 ETV4 CBL RPL10 NFE2L2 TRIM33 HSP90AB1 NR4A3 HIF1A KAT6B HRAS TSC2 SMARCD1 PAX5 TFRC MDM4 CCND3 CHEK2 SDHC FLT3 CDH1 CHD4 EZH2 COL2A1 FBXW7 MSI2 ELN PAX3 RAD21 FAT4 RPN1 ZNF384 TFEB MAP2K4 JAZF1 SDHA MSH2 TNFAIP3 HLA-A KIAA1549 MPL NDRG1 BCOR ACSL6 PER1 CDH11 AFF1 NUP214 GNA11 STRN AKAP9 KLK2 STAT5B NOTCH2 IRF4 ERBB4 RAD51B CRTC1 FGFR4 BTG1 PDGFB P2RY8 PALB2 DNMT3A CUX1 CALR PBRM1 SF3B1 JAK3 SUFU FANCA PDE4DIP CLTC

Column: 12859_2019_2634_MOESM1_ESM.xlsx-Breast-MalaCards
Genes (315): PTPRC TSG101 CSK PARP1 MUCL1 GRB7 GRB2 PTK6 PALB2 VEGFC GNRH1 PTN S100A4 MAPK8 ESR2 PRL BCAR1 CTTN CYP1B1 BCL2L1 CASP8 FGF3 PLK1 TGFA PDGFRB GSK3B PLAUR KIT CHEK1 ING1 RAD54L NAT2 CRIPTO TPD52L2 EPOR HSD17B1 NRP1 TEK APOD FGFR4 E2F3 BIRC5 FGFR2 IL6 GPER1 CCNA2 BMP1 NRG1 IGFBP2 ATR FHIT BLTP2 PLAU GADD45A NHERF1 TOP1 AR TNFSF10 SNAI2 WNT1 AURKA GATA3 BAX FLT4 ERBB2 SHBG SFN PHB1 AKIP1 STAT3 MTOR ETV4 CCNB2 GRN ODC1 PRKCA XRCC2 PIK3CA WWOX CXCL12 EMSY MSH6 RRAS2 ROBO1 GSTM1 FOXO1 CDC27 CDK1 HPR RHOBTB2 PIP PIK3R1 ABCG2 DDR1 BRCA2 MUC1 EPCAM ITGB3BP TIMP3 MYC AKT1 NME1 BRIP1 IGF1 KLK10 HGF STAT5B MDM2 XBP1 CEP85L FGF1 MAPK9 LASP1 RBBP8 FGF2 MKI67 HIF1A CASP3 TFF1 ESRRA NBN TYMP CASP9 CDKN1B PRLR BCAR3 CXCR4 MAPK14 SCGB2A2 TACC1 TNFSF11 XRCC3 CYP19A1 NCOA3 IGFBP3 ESR1 CXCL8 POU4F2 HRAS ETS1 SMAD2 CYP1A1 AHR PTGS2 AMPH KRAS CCNG1 ABRAXAS1 CDC42 KRT14 ST18 PRDM14 PTK2 RPS6KB1 ST14 CTSD MLH1 EREG NOTCH1 CCND2 SNCG EP300 BCAS3 KRT8 CSF1R ANKRD30A SRC TP53 FBXW7 NCOA1 LYVE1 TIMP1 ARID4B GSTP1 KRT19 CDC25B MAPK1 PAK1 MRE11 MMP14 SERPINB5 TIMELESS SKP2 AXL PTEN NQO2 DNMT3B CDC25A CDK7 TCF7L2 AKAP13 MMP9 GPNMB FGF8 SULT1E1 E2F1 KRT18 FGFR1 SCGB3A1 GSTT1 HDAC1 STS HSPB1 TRIM25 PPM1D KDR CDK4 CDH2 TIMP2 BRCA1 FOS PTHLH BCL2 PGR RARB WNT5A SLC67A1 EGF GNRH2 MTA1 CLDN7 PCNA CSF3 NF1 CAV1 CTNNB1 FGF4 TOP2A BMP6 AXIN2 FOXA1 CCND1 CHEK2 CCND3 BCAS1 NTRK3 NCOA6 TFAP2C RASSF1 CDK6 CTNND1 IGF2 CDH1 MET STAT1 MMP11 TGFBR1 TGFBR2 CLCA2 AREG FASN HDAC4 GREB1 MAPK10 AKT2 ERBB4 TWIST1 ATM NOTCH4 VEGFA KIF15 RB1CC1 MMP1 TNF WNT10B MAPK3 HBEGF PIK3CG CA9 PIK3CB CD44 JUN IGF2R MST1R CDK2 TGFB1 NET1 ERBB3 SP1 BRMS1 CCNB1 CDKN1A VEGFD BECN1 RB1 ABCB1 BMPR1A MMP2 SMAD4 KRT5 MSH2 STK11 KDM5B APC BEX2 CCNE1 BARD1 HEATR6 BRMS1L XRCC1 CEACAM5 FLT1 FBLN1 STMN1 IGF1R CCAR2 RHOA RAD51 TOX3 EGFR CYP17A1 HMMR IRS1 SHC1 MAGED2

Column: 12859_2019_2634_MOESM1_ESM.xlsx-Breast-NCI_s_GDC
Genes (559): TFG TFRC NF1 H3-3B AKT2 HSP90AB1 SLC34A2 CSF3R SHTN1 JUN THRAP3 RANBP17 NF2 ETNK1 PAX8 PPARG CLP1 LCP1 PIK3R1 SYK MUC1 HNRNPA2B1 FANCA ERCC5 WDCP CBFA2T3 KDR POU5F1 SRSF2 CEP89 PHOX2B TCF7L2 USP8 DDX10 CIC HOXA9 ARNT LCK AXIN1 PAFAH1B2 SMARCA4 BCL2 CDX2 ELN CCND1 CLTCL1 ELL ERCC4 MSH6 ZRSR2 SEPTIN5 SMO IDH2 FGFR3 EZR TNFAIP3 FANCC CRTC3 PHF6 PLAG1 ZFHX3 SETBP1 NCKIPSD PCM1 SDHAF2 NT5C2 DDIT3 TNFRSF17 FUBP1 BRIP1 PRKACA ATM APC PAX3 SOX2 ZBTB16 BRD3 STAT3 JAK1 BIRC3 ARHGEF12 NCOA2 WIF1 YWHAE PRKAR1A GPC3 STAT5B COL2A1 CDK4 MYH9 SMAD3 SND1 RPN1 PICALM CTNNB1 PDGFB CD79B SRSF3 PTPRB CBFB MYD88 KTN1 KDM6A VTI1A NFIB ERBB4 CHCHD7 NUMA1 RAC1 TPM4 CYLD HIF1A RPL22 SDHC SUFU IRF4 NPM1 CACNA1D HSP90AA1 MAX BRAF SUZ12 CDH11 ETV1 IL2 PIERCE2 SMAD2 RHOA IL6ST DDX6 FOXO1 ERCC2 TFEB CHD4 SMARCB1 CLIP1 PML SEPTIN9 MAP2K4 FLI1 CCND2 H3-3A CEP43 CDH1 TERT CBL PRDM1 DCTN1 KDM5C RNF43 FAS TFE3 FCGR2B STIL MAFB TRIM33 ZNF521 FGFR4 FAM131B PWWP2A PTCH1 KMT2C NSD1 STK11 JAK3 KCNJ5 ABL1 MAP2K1 MYCN CDC73 KDSR NIN RAF1 SS18 POLE NONO HOXC13 ATP1A1 GNAS HOXC11 TAL1 USP6 AFDN CARS1 MAML2 HMGA1 JAK2 MLH1 PDE4DIP RSPO3 BCL11A AR AKT1 FUS FOXP1 AFF3 ERCC3 CCNE1 MAP3K1 CDK12 CASP8 CAMTA1 KMT2D GATA2 DNM2 FANCF CXCR4 FLT3 GNA11 PRCC SOCS1 PAX7 ERBB2 BCL11B SSX1 RBM10 RUNX1 AMER1 HIP1 ATP2B3 EBF1 HRAS SH2B3 WWTR1 LMO1 GOLGA5 LYL1 BCL10 ACKR3 KDM5A MPL KIF5B TRAF7 RALGDS TET2 NR4A3 TPR TNFRSF14 DAXX ASXL1 RECQL4 BCR CNTRL ARID1A FOXL2 ERBB3 LEF1 ERG TLX3 FNBP1 MET ABI1 MRTFA PTPN11 MAP2K2 SDC4 CIITA ZCCHC8 GRIN2A RET SMARCE1 SSX2 EIF4A2 CDK6 SF3B1 BCL6 MYB TRRAP PDCD1LG2 FANCG SFPQ CD79A MED12 NUP214 BUB1B MEN1 STAT6 FOXO3 NFKBIE PIK3CA ITK PER1 SLC45A3 PDGFRA NCOR2 FBXO11 HEY1 FGFR2 TMPRSS2 TCF12 PBRM1 CANT1 PMS1 NUTM1 CTCF MLLT3 RNF213 CD274 ETV5 MYO5A CCNB1IP1 SBDS CHIC2 NFKB2 CREBBP BMPR1A TRIM24 ROS1 RAD21 WT1 NTRK1 RUNX1T1 KLF4 TBL1XR1 LIFR TCEA1 PIM1 GMPS RPL10 FCRL4 BTG1 ATIC BCL9 ASPSCR1 EIF3E LSM14A MTOR ESR1 NOTCH1 HNF1A PTPN13 FGFR1 RANBP2 ZMYM2 NTRK3 NSD2 SS18L1 NFE2L2 SDHA CREB1 STAG2 FOXO4 SEPTIN6 NDRG1 FLCN ELF4 LMNA CDKN2C ETV6 LPP MAF PATZ1 FH EZH2 NUTM2B NFATC2 CCND3 HOXA13 UBR5 LHFPL6 CNBP BRD4 ZNF331 MN1 MSH2 JAZF1 NBN GNAQ MNX1 IKBKB BRCA1 NOTCH2 DEK TSC1 RABEP1 MLLT1 DNMT3A EML4 CNOT3 SMAD4 PTPRC TOP1 IDH1 NRG1 FLT4 RAP1GDS1 RHOH MDM2 PTK6 POT1 PBX1 KAT6A CLTC FANCD2 TAL2 HOXD13 TP53 LRIG3 BRCA2 KLK2 TRIM27 RAD51B MAP3K13 MSI2 MYC CRTC1 CUX1 EP300 MYCL FANCE RB1 FAT1 PPP2R1A MLLT10 PALB2 CALR TET1 ALK NRAS COL1A1 EXT1 SMARCD1 IL21R PPFIBP1 XPC BAP1 MUTYH NUTM2A PTPRK PRF1 MALT1 BCL3 FOXA1 NSD3 PSIP1 TFPT NKX2-1 EGFR DICER1 PRRX1 PCSK7 BLM MDM4 TSC2 OMD CHN1 TRIP11 MSN PRDM16 LMO2 RBM15 DDX5 CDKN1B WRN PAX5 ARID1B LASP1 SPECC1 ABL2 HERPUD1 KMT2A CD74 SRGAP3 ECT2L REL MECOM CCDC6 GAS7 BCOR NUP98 WAS KLF6 ELK4 ATRX GATA3 ATR CARD11 MTCP1 POU2AF1 KNL1 PLCG1 TSHR HMGA2 XPO1 PTEN P2RY8 HOOK3 ACVR1 AKAP9 STRN ARID2 FBXW7 IKZF1 SDHD CBLB CBLC COX6C TGFBR2 EWSR1 SDHB MYH11 PDGFRB HLF PPP6C TPM3 AXIN2 NACA BCL7A EPS15 NCOA1 DNAJB1 ACSL3 TBX3 SETD2 HOXA11 TCF3 LZTR1 GATA1 GOPC CREB3L2 ALDH2 HOXD11 KAT6B CHEK2 HLA-A AFF1 AFF4 MITF TTL KIAA1549 MLF1 CEBPA ACSL6 IL7R KIT TENT5C NAB2 FAT4 ATF1 CREB3L1 EXT2 GPHN FIP1L1 FEV DDB2 FHIT PMS2 SPOP ERC1 NCOR1 SPEN ZNF384 RSPO2 SH3GL1 ARHGAP26 SET RPL5 RARA KRAS

Column: 12859_2019_2634_MOESM1_ESM.xlsx-Lung-MalaCards
Genes (236): CDKN1A ANXA5 FN1 TNFRSF10A EGFR EPB41L3 ERBB3 CA9 PPP2R1B ERCC6 ITGB1 SLC2A1 NMB PCNA CFLAR SCGB1A1 ERCC1 RELA ALK MTOR CDK2 FHIT CCNA2 ERCC2 MVP IGF1R MMP7 EGF SCUBE3 MAGEA1 PRKN RBM5 VEGFA BCL2L1 NMBR MUC4 HOPX TP73 ENO1 TNFRSF10B CCNE1 HRAS ATM RCVRN KRAS PTK2 CYP1A1 DIABLO CT83 BIRC7 EML4 ANXA1 BAG1 CASP9 KRT20 DHDH CDH13 HIF1A CDK6 FSCN1 S100A2 CTAG1B TNFSF10 APAF1 AKT1 KRT19 RBM6 NAPSA HDGF ROS1 KRT18 CHRNA3 PTEN FASLG SRC CAV1 MAPK8 PARP1 RALBP1 CHGA FAS ESR2 GRP CDH1 SAT1 MDM2 KDR MXRA5 ELAVL4 FLT4 MYO18B ENO2 AKR1C1 TK1 NCAM1 TERT GSTP1 RARB DHFR DNMT1 NME1 AKT3 PIK3CG SYP MAP2K1 IL24 OGG1 RXRG MAPK3 MMP9 TUBB3 ABCB1 HNRNPA2B1 MGMT BCL2 FOXO3 MAPK1 PIK3CA JUN GSTT1 CDKN2B SFTPB MET MAGEA3 ASCL1 RB1 XIAP ERBB2 TYMS STK11 RAF1 ABCG2 PDGFRB CTNNB1 E2F1 BIRC5 CHRNA5 PLAU TYMP VEGFD BAX CSF3 CDKN2A MUC1 AREG RASSF1 CTNND1 CIMIP1 PIK3R1 XRCC1 CADM1 BIRC2 STAT3 FLT1 MSLN IGFBP3 MTAP CASP8 DNMT3B CDK4 CYCS UCHL1 BIRC3 XRCC3 CDKN1B DCK ITGA3 BRS3 FGFR1 NQO1 TLR9 SKP2 CYP2E1 TP63 TGFB1 SFTPC NFKBIA MYCL TIMP1 MAP3K8 CASP3 NKX2-1 TUSC2 GSTM1 BPIFA1 BRAF DLEC1 ABCC1 CSF2 ILK PPARG MCL1 TGFA TOP1 SEMA3B PRKCA SPP1 TKT CDK1 APEX1 CEACAM5 MYCN GRPR CCND1 PRKCI TIMP2 TGFBR2 CD274 AKT2 PTGS2 CDH2 VEGFC IRF1 MLH1 EPCAM MMP2 RRM1 MYC TOP2A PLAUR RIOX2 ERBB4 TP53 SLC67A1 PTGER4 HSP90AA1 PTHLH HGF FGF2 CYP2A6 CCNB1 KRT7 MAGEA4 CD44 DAPK1 CTSB

Column: 12859_2019_2634_MOESM1_ESM.xlsx-Lung-NCI_s_GDC
Genes (568): ERCC5 FANCE SDHA ZRSR2 PLAG1 BCL11B MUTYH ABL2 XPO1 JUN RUNX1 RAF1 TRAF7 SMARCA4 MSH6 LCP1 NOTCH1 KCNJ5 EZR BCL11A NFKB2 HOOK3 PLCG1 CHN1 MTOR PIM1 POLE EGFR LPP BCL9 AFF1 PPARG AFF4 LMNA EML4 FH MYCL PIERCE2 CCND1 GATA1 SET FLI1 ELF4 MAP2K1 MLH1 TPM4 KTN1 NRG1 PATZ1 NACA SMAD4 CDK12 FOXO1 POU5F1 DDB2 ATR CCNB1IP1 STK11 CBFB NDRG1 DEK CASP8 PDGFRB SUZ12 CTCF TAL2 NUP214 NCOR1 RARA GRIN2A MLF1 KIF5B IKZF1 JAZF1 ELK4 EPS15 CREB1 CACNA1D BRD4 AXIN2 CYLD PTCH1 FBXW7 FANCA IDH2 MLLT1 SRSF2 PPFIBP1 KMT2A PAX7 CCNE1 CDKN2A NF1 HLF ROS1 RMI2 H3-3B RANBP2 MPL CXCR4 ERBB2 CDH1 LMO2 TRIP11 EXT1 RHOA ERCC3 MET BCL10 HOXD11 CBLB RBM10 GPHN FLCN LZTR1 DAXX KIT BMPR1A AMER1 FUBP1 IDH1 DNAJB1 TTL HOXA13 RAP1GDS1 CREB3L2 PAX3 FGFR1 ZNF331 TERT SMARCD1 TRIM27 CUX1 TRIM33 BRCA2 RSPO2 CEP43 FANCD2 SEPTIN6 MYB CDH11 SHTN1 COL2A1 PAFAH1B2 RBM15 ZNF384 MSH2 ASXL1 ATIC HIF1A COL1A1 CEP89 BRCA1 MNX1 BCL3 LYL1 ESR1 BUB1B RAD51B NRAS ZFHX3 LASP1 BCL2 FCRL4 RPL22 FGFR4 KDM5A TFEB CCND3 SPEN CCND2 NT5C2 FAT4 KNL1 NCOR2 LCK ERBB4 AFF3 SDHD BCR JAK2 NSD3 ZMYM2 KDR MUC1 BRAF YWHAE FOXA1 DICER1 TLX1 MYH9 PTPRC SMAD2 PAX5 CDKN1B NCKIPSD TSC1 SS18L1 GATA2 TCF7L2 MYH11 PICALM PTPRB PTK6 CHCHD7 BAP1 TFRC ZBTB16 NFIB TCL1A TNFRSF17 WIF1 ACSL3 SPECC1 MED12 RAD21 CLTC RABEP1 SS18 DDX6 HOXC13 NOTCH2 MYCN FGFR2 IL2 CNTRL NFE2L2 RET LMO1 MSI2 ASPSCR1 HMGA2 FAS IRF4 DCTN1 RALGDS PIK3R1 CLTCL1 MYC RUNX1T1 SLC45A3 PRCC ETV4 AR NIN IKBKB NKX2-1 RHOH MECOM CHIC2 CCDC6 WDCP CDX2 SMAD3 ERCC2 NUP98 STAT5B CHEK2 NF2 ABL1 SBDS SRGAP3 HSP90AB1 THRAP3 EZH2 GAS7 TENT5C CRLF2 ERG CBL LEF1 EXT2 SOX2 PRDM16 EBF1 APC RPL10 NCOA1 STAT6 WT1 HOXA11 GNA11 CLP1 ZCCHC8 PBX1 SEPTIN9 NAB2 JAK3 ATP1A1 AKAP9 MAFB CD79A LRIG3 RSPO3 FOXL2 FBXO11 CREBBP MAX FIP1L1 CALR SND1 ITK CEBPA SETBP1 FOXO4 SH2B3 AXIN1 FHIT SDHB ARID2 TAL1 BLM EIF3E SUFU TSC2 MLLT11 FCGR2B MEN1 MYOD1 CDKN2C KDM5C SLC34A2 ETV1 FOXO3 TGFBR2 XPA AKT1 KAT6A DDX10 CRTC1 MAP3K1 MITF ETV5 CHD4 FANCC ETV6 MAF HOXC11 FNBP1 TBL1XR1 NSD1 KMT2C TSHR FANCF JAK1 USP6 TCEA1 ACSL6 DNM2 GNAQ ARHGEF12 KLF6 CLIP1 BRIP1 AFDN KDM6A NFATC2 NCOA2 GOLGA5 ATP2B3 MSN NR4A3 HNF1A PRDM1 SMO NPM1 MLLT3 MAML2 POU2AF1 BRD3 SMARCE1 UBR5 ECT2L BTG1 BCOR CDC73 DDIT3 WAS MN1 NUTM1 ARID1A OLIG2 FEV GPC3 BCL7A NUTM2A CD274 ALK KLK2 NFKBIE TNFAIP3 LSM14A MYO5A PHOX2B CAMTA1 PTPN11 MALT1 CD79B TNFRSF14 HNRNPA2B1 GOPC TLX3 CBLC XPC FOXP1 RNF213 TFG PWWP2A SETD2 PDGFB SPOP SFPQ PAX8 TRRAP WWTR1 USP8 ARNT PPP6C MYD88 TPR POT1 NUMA1 DNMT3A RPN1 WRN TFPT KAT6B CARS1 PDCD1LG2 HIP1 TET1 KMT2D RANBP17 FUS PER1 CDK4 EP300 ABI1 COX6C IL7R PML MAP2K4 PCSK7 ERCC4 ATF1 GNAS TMPRSS2 ARHGAP26 KDSR MTCP1 ERC1 PTEN CD74 RB1 SRSF3 PHF6 SDC4 H3-3A TBX3 KIAA1549 CARD11 LHFPL6 PDGFRA ALDH2 REL FAM131B CDK6 NTRK1 HEY1 ETNK1 TCF12 TP53 CIITA STAT3 OMD PCM1 PRKAR1A FLT4 ERBB3 SDHAF2 CIC PRKACA STRN PTPRK TOP1 VHL MAP2K2 CANT1 SF3B1 RNF43 MDM2 BCL6 NONO NBN MAP3K13 PSIP1 ELL TCF3 CTNNB1 AKT2 RAC1 HRAS ZNF521 TRIM24 KRAS BIRC3 MLLT10 ACKR3 IL21R EWSR1 PALB2 SDHC FLT3 PRRX1 PBRM1 ATRX CRTC3 IL6ST HERPUD1 HSP90AA1 PTPN13 CREB3L1 NSD2 HOXD13 SSX2 LIFR MDM4 PIK3CA ELN MRTFA CBFA2T3 FSTL3 STIL PPP2R1A CNOT3 TFE3 P2RY8 HOXA9 EIF4A2 SMARCB1 STAG2 DDX5 GMPS CNBP KLF4 ATM FGFR3 PMS1 PDE4DIP NTRK3 SEPTIN5 SYK TPM3 PRF1 PMS2 ACVR1 SSX1 RPL5 FANCG HLA-A SH3GL1 VTI1A GATA3 ARID1B TET2 RECQL4 CSF3R FAT1
